Paper: PMC10755324
Source: Rummagene, which extracts columns of genes from supplementary tables. Genes are given as human symbols even where the study used another organism, and not in the table's order.

Column: main.nxml--Most_sig
Caption: in the Venn diagram in Fig. 4D highlights 40 proteins specific to mild COVID-19 (**Table 4**)  DEPs significant to mild COVID-19 versus every other cohort. List of DEPs that were significant when comparing the mild cohort (N = 10) to severe (N = 22), moderate (N = 22), and control (N = 16) cohorts. % change, p-value, and adjusted (adj.) p-value are listed for each pairwise comparison of each DEP% changeEN-RAGEWFDC2HGFTGF-alphaMCP-3TRANCEWISP-1TNFRSF6BIL6IL8FGF-BP1MUC-16OPGTNFSF13IL-24CDCP1OSMCTSVEPHA2CD207ESM-1FASLGCXCL9CSF-1LIF-RIL-17CSCFTFPI-2DLL1MKIL10CCL20LIFXPNPEP2IL-17AARTNVEGFR-2FGF-23FGF-5EGF
Genes (6): GZMB, IL6, LTA, MSLN, S100A12, TNFSF11

Column: main.nxml--Assay
Genes (33): ARTN, CCL20, CCL7, CD207, CDCP1, CSF1, CTSV, CXCL8, CXCL9, DLL1, EGF, EPHA2, ESM1, FASLG, FGFBP1, HGF, IL10, IL17A, IL17C, IL6, KITLG, LIF, LIFR, OSM, S100A12, TFPI2, TGFA, TNFRSF11B, TNFRSF6B, TNFSF11, TNFSF13, WFDC2, XPNPEP2
